Paper: PMC8648105
Gene lists read by software from the paper's tables and supplementary files (Rummagene). Names were converted to human gene symbols, whatever the organism studied; row order is not kept.

Column: pgen.1009599.s010.xlsx-UBAP2L_Bait_to_Preys-PreyGene
Caption: identify orthologous pairs of human and C. elegans proteins from these lists (S3 and **S4**)  List of orthologous C. elegans gene names of proteins identified as UBAP2L interacting proteins in BioID experiments outlined in Youn et al. 2018.(XLSX)  Click here for additional data file
Genes (825): SNRPD3 LSM2 RCC2 RPL9 NUP88 RPS9 EPB41 MATR3 TAB2 RPS27 CD2AP RPP25L BICC1 LARP1 RPLP1 NUDT19 PFN2 RPS17 TRIM27 SRP72 HSPA5 CEP85 TRIM56 AP3M2 H3C1 YLPM1 TNIP1 TBK1 ANXA2 SRRM1 ATXN10 ILF3 GAK HACD3 PCBP1 PCCB KRT5 WWOX YWHAE MYH9 H3C15 DHX15 CNOT6 HELZ DDX6 ARFGAP1 CALD1 RPSA AP3S1 NUCLEOLIN TCP1 ACTB RPL31 SNRPE NME1 RPL38 PICALM PTBP1 PPP1CC FAM168A EIF4B TRIP6 VIM DKC1 PCMT1 PTPN11 FARSA PCBP2 GRSF1 SECISBP2L DVL3 UBE2NL YWHAB SKA3 ACACA LDHB SMG9 CPSF6 COXFA4 IPO5 SEC23B HAUS6 HNRNPA1 RBM10 RPL26 SFXN1 RTRAF RPL11 RPS23 SULT1A2 SLC25A3 PRPF8 MAP4 NOP16 ASCC3 SUPT5H LSM14A NEK9 CNOT3 PABPC4 LUC7L CKAP5 PHB2 CSTPP1 PIK3C2A LONP1 YBX1 PRDX1 CCT5 CCT6A TUBB PSMD12 YTHDF3 IRAK1 MAPRE2 HNRNPA0 PKM G3BP1 RPL19 CRKL SSB HSD17B12 CNN2 PPP6R1 RAVER1 DYNC1H1 DDX20 FASN NUFIP2 CORO1B BOLA2 ZNF598 CHMP2B EDC3 ZC3H7B XRN2 SH3GL1 RPL23A ATXN2L SNRNP70 NUP62 EEF1A1 NAMPT COMMD8 RPL30 EIF4G1 RPS21 RPLP2 SYNCRIP YTHDF2 UBA52 EEF1D SERPINH1 RPL28 HSP90AB1 RPS24 ASNS HSPA1A EIF3A SMG8 EIF5AL1 ATP5F1C ABCF2 CAPRIN1 ARF1 TOMM40 AP3M1 MRE11 AAAS CC2D1A ATXN2 PYM1 NPM1 RPL23 CKAP4 PDLIM1 SRSF5 APBB1 MCRIP2 RPS6 ZNF326 TTC28 DYNLL1 RPL35A FAU ADSL CEP55 GIGYF1 HSD17B10 CNOT6L RSL1D1 DICER1 MYL6 GPATCH1 EIF4A3 HCFC1 LSM12 TAGLN2 MRPL4 KHDRBS1 SUFU HNRNPDL CDK1 HNRNPF PRMT1 CSDE1 SEC24B ANAPC1 HNRNPH1 RPA1 TPGS1 HSP90AA1 RPL27A LPP H2AX RPS11 MBNL2 LSM4 EIF3B TUBB4B OTUD4 YWHAG PSMD13 TDRD3 HNRNPK ALDH18A1 HSPA4 DHX29 AGK CNOT4 BAG2 DDX21 PARP12 DDX54 SF3B4 CPNE8 CNOT9 NUDT21 TBC1D15 SF3B3 MAP7D3 ABCE1 DHX30 SMG7 PSMD2 EIF2S3 PRPF3 CELF1 CCT4 PEG10 LIMD1 HDAC2 VPS4B BABAM2 LBR POLR2H CPEB4 PXN MACROH2A1 ARHGEF2 DPY30 PALLD SMG6 BRIX1 H2AC19 PPP2R2A DIABLO NPLOC4 RBM14 CNOT10 DNAJA1 DDX50 HNRNPA2B1 ANKHD1 EPS15L1 KRT18 CPSF2 KPNA2 SRSF1 KIAA1671 YTHDC2 JMJD1C SEC61A1 CFL1 SRP68 SYAP1 LENG8 HSPA4L LRRC49 HNRNPU CNOT11 HAUS2 CCT7 UBAP2 HAUS1 NUP42 DCP1A SEC16A ATP2A2 SLC25A11 TUBB4A EIF4E2 CNOT8 POP7 BCOR GCN1 DDX5 U2AF1 SEC23IP RRP1B BRAP SNRNP200 PARP1 FLNB RPL15 SMC1A LSM1 PRRC2C RGPD1 TP53 GTF3C4 DPYSL2 RPS12 LMNB1 NUDT5 SLC25A1 RYR1 TMEM33 HSPD1 IGF2BP1 ARF4 WDR82 TIMM50 SURF4 ACACB XRCC5 MYBBP1A EEF1G RPS15A PPP1R10 DHX57 STAU1 TTK PFAS PPP2R1A EPPK1 XRCC6 SRSF3 VBP1 MARF1 PRMT5 SECISBP2 AP2A2 RAB40C DVL2 SH3GLB2 TRA2B CLINT1 AIFM1 C1QBP BCL2L2-PABPN1 ZYX TCHP CAD SLK TMPO CNOT1 WIPI2 ECH1 SKA1 FUBP3 ERC1 PDLIM5 XRN1 DDX56 RANGAP1 AHCY RNF214 NOP56 HSPH1 ADAR GTPBP1 OGT KPNB1 HSPA9 GLE1 HNRNPC ENTR1 EIF3D AGO1 TSLIG3A EIF4E VAPA EIF3F RPL24 ELP4 KHSRP PRKDC PGAM5 HLCS STK38 LARP4 PCM1 HBS1L MCRIP1 CAND1 TUBG1 CSTF2T ALYREF CPSF7 CCT3 PNO1 PATL1 AHNAK SERBP1 PPP1CA RHEB MRPS6 SF1 HAUS5 PHGDH IPO7 SLC16A1 STAM2 LARS1 XIAP RPS28 RPL27 SENP3 RPS3 EIF4A1 RPL7 RBM47 FLNA CYFIP2 ESRP2 PUM2 VDAC3 NUP98 STEEP1 PAIP1 SNU13 IPO9 CTTN CCDC85C ZC3HAV1 NONO DCP1B CNTROB TENT4A PFN1 ARAF ZSWIM8 RBMS1 KRT8 MRPS34 CCDC43 ZCCHC14 JPT1 MRPS26 MIB1 H1-10 RPL13 H2BC18 CORO1C TUBA1C KRT10 AKAP1 WDR26 FMR1 VDAC2 EIF4ENIF1 NDUFA10 LUC7L3 COPB1 G3BP2 WDR62 PC RANBP3 RPL32 PDCD6IP RPS20 SFPQ EXOC4 GARRE1 EIF4G2 NAP1L1 RBMX TLN1 CNOT7 ZFR GNL3 PRRC2A VPS51 ANKHD1-EIF4EBP3 CNOT2 SYMPK HNRNPH2 GEMIN5 EFHD2 YBX3 HAUS4 SLC25A13 MCCC2 ZCCHC2 PABPC1 RPS2 CCDC124 SF3B1 HNRNPM FXR2 HNRNPD TNPO2 PRRC2B EIF2A YWHAQ RPL22 MKRN2 EPRS1 PRDX6 PFDN1 SIRT2 NCAPH IPO11 H2BC17 TPR EIF4G3 RBM33 TRAP1 PAN2 FAM120A COPG2 RBBP7 ATP5F1B GRWD1 C1orf198 ATP5F1A KRT1 SAMD4B RBM20 RPL4 BUB1B MTREX NUP93 TAB1 SCYL2 RAN SRSF7 EEF1B2 CDK3 EEF2 TOP3B RPLP0 ATP5MK ELAVL1 GIGYF2 IARS1 UBE2I FBL PDCD5 PDCD2L TNRC6A CRK MAT2A LYPLA2 GLI3 RANBP1 SYNRG CELF2 TP53BP2 GID8 DHX9 RPL18 RPL8 RAE1 SLC25A6 HAUS8 YWHAZ CSTF2 DBNL EFTUD2 HAT1 RPL3 CHD3 RPL18A SMAP1 RFLNB RPL21 RPL17 AHSA1 USP10 DPYSL5 DVL1 MCCC1 TUBB2B UNC45A TNRC6B ATG2B DDX3X ATP1A1 RPL10A AGO2 CCT2 RANBP2 MTDH HGS SRBD1 LRP1B EXOSC2 GTPBP4 MCM6 VCPIP1 EPB41L3 KEAP1 NEBL PAICS PUM1 ZCCHC8 DDX17 RBM7 ZC3H7A ECD SLC25A10 PAN3 CPVL PFDN5 ARF5 USP7 PFDN6 UFD1 SEC23A RC3H2 MDC1 EIF5 CAPZB MTHFD1 CPSF3 GART SMG5 ALG13 AFDN SNRPD2 DZIP3 TRIM25 EIF3L SRP14 TJP1 SNRPB2 NASP PHB1 RPL5 STRAP SRSF10 PRDX2 PDAP1 ENO1 PTBP3 LUZP1 RPS26 CAMSAP3 H4C15 EIF6 RPL36 HAUS3 TIAL1 RBMS2 SRSF11 GMPS MRPS2 EIF3C TUBA1B IRS4 ACBD3 DDX1 SPART TECR MCM7 MEX3A SNRPF RPL10 ANKRD17 SDCBP SNRPC CLTC RPS4X CSE1L ACLY ALDH1A2 PPP6R3 IGF2BP3 FXR1 TOMM22 DCAF7 SF3B2 RARS1 DIS3L HNRNPAB YTHDF1 SND1 VARS1 RPS10 KANK2 FNDC3B SLC1A5 DNAJA4 DRG1 RTCB CTPS1 H1-2 PRP4K PSMC5 TXN UPF1 EIF3M LARP4B DDX39A NAT10 CCT8 HNRNPUL1 ILF2 LARP1B FBRSL1 IGF2BP2 HSPA8 DAZAP1 EIF3G SNRPD1 STAT3 ARCN1 VIRMA ELP5 KRT19 RPL7A STAM BUB3 RUVBL1 SLC25A5 HDLBP TBKBP1 AGO3 R3HDM2 RPL14 RPS7 CYLD TUFM UNK ISOC2 TARDBP EIF3I RPS16 PFDN2 RPS8 AGFG1 TRIO ACOT1 DSP U2AF2 PSMC2 TIPRL USP9X LUC7L2 MAGED1 PPP2CB CEP170 GAPVD1 HSPA6 IFIT5 H2AZ1 CASC3 SRPRB MIA3 TNRC6C PUF60 CNN3 WARS1 RPS3A TUT4 MOV10 LSM14B ZBTB33 N4BP2 CAPZA1 ZCCHC3 RPL6 PCCA HNRNPA3 SMG1 KIF5B MCM4 RUVBL2 AP2M1 RACK1 TUBB6 MRTFB SMAP2 RC3H1 HNRNPL RPS14 RPL13A H1-4 COPS4 RPL29 MAP3K7 IBTK SRPK1 NUP214 NUDC R3HDM1 NFX1 FAM193A SNRPA1 NUP205 EXOSC8 NUMBL EIF4H CKAP2 TRIM9 RPL12 EIF3H GLUD1 EDC4 DNAJA2 CHCHD2 ACTA1 HNRNPR
